Gene lists read by software from the paper's tables and supplementary files (Rummagene). Names were converted to human gene symbols, whatever the organism studied; row order is not kept.

Genes (12): BDNF HEY2 KIAA0319 KLF2 KLK7 MCU NOVA1 PTEN RECK SLC1A1 TIMP2 TRAF6
Column: ijms-22-04245.nxml--Direct_Target
Caption: miRNA function can modulate GSH levels and thereby regulate the neuroprotective effects of GSH (**Table 1**)  List of miRNAs regulated redox states in brain tissue or neuronal cellsAntioxidative EnzymesKeap1Nrf2KLF2EAAC1NOVA1HEY2MCUn.d.TRAF6MRP1RECKBDNFPTENNox2KLK7TIMP2NeuroD6KIAA0319

Paper: PMC8073493
